Paper: PMC12184169 (part 8 of 9)
Gene lists read by software from the paper's tables and supplementary files (Rummagene). Names were converted to human gene symbols, whatever the organism studied; row order is not kept.

Column: KCCY_A_2402191_SM0083.xlsx-CCL218-HighGene3
Genes (1386): ABCA7, ABCB1, ABCB6, ABCB9, ABCD3, ABCG1, ABCG2, ABHD2, ABHD5, ABI1, ABT1, ACADS, ACAT1, ACO2, ACOT1, ACOX3, ACSL3, ACSL4, ACSS2, ACTN1, ACTR1B, ACTR2, ACVR1, ACVR2A, ADAM8, ADAR, ADCY4, ADCY6, ADCY7, ADD1, ADM, ADORA2B, ADRB1, ADSL, AGR2, AGRN, AHCYL1, AHI1, AIMP1, AK3, AK4, AK7, AKR7A2, AKT1, ALDH1A3, ALDH3B1, ALDH5A1, ALDH9A1, ALDOA, ALG12, ALKBH1, ALKBH8, ALS2, AMACR, AMOT, AMPD2, AMPD3, ANAPC1, ANAPC10, ANO1, ANO6, ANXA2, ANXA4, AP3B1, APAF1, APH1A, APH1B, APLP1, APOBEC3C, APOBEC3F, APOH, APOL2, APP, AQP1, ARAF, ARAP1, ARF6, ARFIP1, ARHGEF3, ARID4A, ARID4B, ARL6IP5, ARSA, ARSK, ASAH1, ASH1L, ASL, ASPH, ASS1, ATF2, ATF6, ATG5, ATG7, ATG9A, ATM, ATP10B, ATP1B1, ATP2A2, ATP2B1, ATP2B4, ATP6AP2, ATP6V1B2, ATP6V1C1, ATP6V1E1, ATP6V1H, ATP7A, ATP7B, ATP8B1, ATP8B3, ATXN3, AURKA, AURKB, AUTS2, AXIN2, AXL, AZIN1, B2M, B3GNT3, B4GALT1, B4GALT4, BAIAP2L1, BARD1, BBS2, BBS4, BCKDHA, BCKDHB, BCL10, BCL11B, BCL2L11, BCL6, BCL9L, BECN1, BIN2, BIRC2, BIRC3, BIRC5, BLM, BLNK, BMP2, BMP4, BMPR2, BOK, BRAF, BRCA1, BRCA2, BRF2, BRK1, BST2, BTBD9, BTG1, BUB1, BUB3, C1D, C1GALT1, C1GALT1C1, C2CD3, CA13, CALCOCO2, CALM2, CALM3, CAMK2D, CAMK2G, CAMSAP3, CANX, CAPZA2, CARNS1, CASC3, CASP3, CASP7, CASP8, CAST, CAV1, CBLC, CCDC22, CCHCR1, CCNA2, CCNB1, CCNB2, CCNC, CCND1, CCNF, CCNT1, CCNT2, CCT4, CD2AP, CD46, CD81, CD9, CDA, CDC20, CDC25C, CDC27, CDC42, CDH1, CDH3, CDK1, CDK13, CDK19, CDK2, CDK4, CDK5RAP2, CDKN1A, CDKN1B, CDKN2C, CDON, CDS1, CDT1, CEACAM5, CENPH, CENPM, CENPN, CEP250, CEP57, CFL2, CHCHD3, CHEK1, CHEK2, CHMP2B, CHMP4B, CHMP5, CHMP6, CHST11, CHST3, CHSY1, CIB1, CIT, CITED2, CLASP2, CLCN3, CLDN7, CLIC5, CLN5, CLSTN1, CLTC, CMPK2, CNFN, CNNM2, CNOT1, CNOT8, COG3, COL17A1, COL18A1, COL7A1, COPS7A, COQ5, COQ7, COX15, COXFA4, CPEB2, CPOX, CPT1A, CRAT, CRB2, CREB1, CREBBP, CRIM1, CRK, CRKL, CRTAP, CRY1, CRY2, CSNK2A1, CSPG5, CSRNP1, CSRNP2, CTH, CTNNA1, CTNNB1, CTNNBIP1, CTNND1, CTPS2, CTSD, CTTN, CUL4A, CUL7, CXADR, CXCL16, CYB5R4, CYP51A1, DAB2IP, DAG1, DAPK1, DAPK2, DBF4B, DCK, DCP1A, DCP2, DCTN4, DCUN1D5, DDB2, DDIT3, DDIT4, DDR1, DDX23, DEDD2, DEGS1, DENND1A, DENND1B, DENR, DERA, DERL1, DGAT2, DGKE, DHCR7, DHX58, DIAPH1, DICER1, DIS3L2, DLD, DLG1, DLG3, DLGAP5, DLST, DMBX1, DNAJB1, DNAJC3, DNAL4, DNASE1L1, DNM1, DNM2, DOCK1, DOK1, DPCD, DPM1, DPP4, DSC2, DSG2, DSP, DST, DSTN, DTNBP1, DUSP1, DUSP18, DUT, DVL2, DYNC1I2, DYRK1A, DYRK2, E2F1, EAPP, ECE1, ECI2, ECT2, EDC3, EDN2, EED, EFNA1, EFNA5, EGFL7, EGFR, EGLN1, EGR1, EGR2, EIF2AK2, EIF2AK3, EIF2S1, EIF2S2, EIF2S3, EIF3D, EIF4A2, EIF4A3, EIF4E, EIF4E3, EIF4G1, ELAC1, ELL, ELOVL1, ENDOG, ENO1, ENTPD2, ENTPD5, EP300, EPAS1, EPB41L4B, EPB41L5, EPHB2, EPS15, EPS15L1, ERAL1, ERBB2, ERBB3, ERCC2, ERCC6, ERCC8, ERI1, ERI3, ERLIN1, ERLIN2, ERN1, ERRFI1, ETS2, EXOC2, EXOC5, EXOC8, EXOSC7, EXT1, EZR, F11R, F2RL1, FA2H, FADD, FAF1, FANCG, FANCM, FARP2, FARS2, FAS, FASTKD2, FBXO11, FBXO45, FBXO5, FBXO8, FCHO2, FDXACB1, FEM1B, FGD4, FGFR2, FHL2, FKBP4, FKBP9, FKTN, FLCN, FMN1, FNIP1, FOS, FOXD1, FOXM1, FOXO3, FPGT, FUCA1, FUT3, FYCO1, FZD4, FZD5, FZD6, FZD7, FZR1, GAB1, GAB2, GABPA, GADD45A, GALM, GAPDH, GART, GATA3, GATA6, GBE1, GBF1, GCH1, GCLC, GCLM, GDF15, GFM2, GFPT1, GGA2, GGH, GINS1, GINS4, GK, GLCE, GLG1, GM2A, GMPS, GNA11, GNA14, GNAI3, GNAQ, GNB1, GNB5, GNG7, GOLGA1, GOT1, GPC1, GPCPD1, GPD1, GPSM2, GRB10, GRB2, GRK5, GSK3B, GSN, GSPT1, GSTM4, GSTO2, GSTP1, GTF2H3, GTF3C4, GTSE1, GYS1, H6PD, HABP4, HADHA, HAS2, HBP1, HBS1L, HCAR2, HDAC1, HDAC11, HDAC3, HDAC4, HDAC5, HDAC6, HDGF, HERC1, HERPUD1, HEXB, HFE, HIF1A, HIPK1, HK1, HK2, HLA-A, HLA-B, HMGCL, HMMR, HMOX1, HNF4G, HNRNPA2B1, HOOK3, HOXA5, HOXA9, HP1BP3, HPGD, HPN, HPRT1, HPS6, HSD17B11, HSF4, HSP90AA1, HSP90AB1, HSP90B1, HSPA8, HSPD1, HTT, IBTK, ICAM1, IDH2, IDI1, IDS, IFI6, IFIH1, IFIT1, IFIT2, IFNAR1, IFNGR1, IFT122, IFT172, IL15, IL18, IL1RN, IL2RG, IL6ST, ILDR1, ILK, IMPA1, IMPA2, IMPACT, ING2, INPP4B, INPP5B, INPP5D, INPP5F, INSIG1, INSIG2, INSR, IQCB1, IQGAP1, IQGAP2, IRAK4, IRF1, IRF5, ISG15, ITGA3, ITGB1, ITPKA, ITPKB, ITPR3, ITSN1, JAK1, JAK2, JAK3, JUN, JUNB, KALRN, KAT2B, KATNA1, KCNE3, KCNQ1, KCTD11, KDM1A, KDM1B, KDM3A, KDM5B, KDM6A, KIF14, KIF16B, KIF20B, KIF23, KIF2C, KIF4A, KIF5B, KITLG, KLF10, KLF2, KLF4, KLF5, KLF9, KNTC1, KPNA2, KPNA4, KPNA5, KPNB1, KRAS, KRT15, KSR1, L2HGDH, LAMB2, LAMB3, LAMP2, LATS1, LDHA, LDLR, LDLRAP1, LEMD2, LEPR, LEPROT, LGALS1, LGALS3, LGMN, LHPP, LIF, LIG1, LIG3, LIX1L, LMAN1, LMBRD1, LMNA, LMNB1, LONP2, LPIN1, LPIN2, LRIG2, LRP1, LRP5, LRP6, LRP8, LSM6, LYN, LYST, MAD2L1, MAFB, MAFF, MAGT1, MALT1, MAML2, MAN1B1, MAOB, MAP2K1, MAP2K2, MAP2K4, MAP2K5, MAP3K14, MAP3K2, MAP3K3, MAP3K4, MAPK1, MAPK11, MAPK12, MAPK13, MAPK14, MAPK3, MAPK9, MAPKAPK2, MARCKS, MARVELD3, MASTL, MAT2B, MAU2, MB, MBD4, MBNL3, MBOAT2, MCL1, MCM5, MDH1, MDM2, ME1, MEAF6, MED1, MED12, MED7, MEF2A, MEF2D, MELK, MERTK, METAP2, METTL25B, MGAT3, MGAT4A, MICA, MICALL1, MIER1, MKNK1, MLH1, MLXIPL, MMAA, MMP14, MMP7, MMS19, MNAT1, MOB1A, MOGAT2, MON2, MRAP2, MRI1, MRPL33, MRPL48, MSH6, MSL1, MSL3B, MSX2, MTF2, MTFMT, MTHFD1L, MTHFD2, MTM1, MTR, MTRR, MUC1, MUC13, MUC17, MXI1, MYB, MYC, MYH14, MYH9, MYL12A, MYL6, MYO18A, MYO1E, MYO5B, MYO6, NAGS, NBN, NCAPD2, NCAPG, NCBP1, NCBP2, NCK1, NCKAP1, NCOA2, NCSTN, NDC80, NDEL1, NDFIP1, NDNF, NDRG1, NDST2, NDUFB5, NDUFS1, NDUFS4, NDUFV1, NEDD1, NEDD4, NEDD4L, NEK2, NEK4, NF1, NFATC2, NFE2L2, NFKBIA, NFS1, NFYA, NFYB, NHERF4, NIPAL2, NMT2, NOD1, NOL3, NOP14, NOTCH2, NPC1, NPNT, NPTN, NR1H2, NR2F2, NRAS, NRP1, NSUN3, NSUN7, NT5C2, NTSR1, NUDT1, NUDT12, NUDT21, NUDT4, NUDT7, NUMB, NUP153, NUP37, NUP43, NUP88, NUPR1, NVL, NXT2, OCRL, OGG1, OPA1, OPTN, ORC1, ORC2, ORC4, OS9, OSBPL8, OTX1, P2RX4, P2RY2, P4HA1, PACSIN2, PAFAH1B1, PAG1, PAK1, PAK2, PAK4, PAM, PANK2, PAOX, PAPSS2, PARD3, PARP1, PARP16, PARP2, PARS2, PCBP2, PCCB, PCF11, PCM1, PCSK4, PCSK9, PCYOX1L, PDCD10, PDCD6IP, PDE4A, PDE4D, PDE5A, PDE9A, PDGFA, PDGFB, PDIA3, PDK1, PDK3, PDP1, PDXP, PDZK1, PELI1, PER1, PER2, PER3, PEX11B, PEX13, PEX19, PEX2, PEX3, PEX7, PFKFB3, PFKL, PFKP, PGAM1, PGK1, PGM1, PGM2, PGM3, PHF19, PHF8, PHYH, PIAS1, PIAS4, PICALM, PIF1, PIGK, PIGP, PIGS, PIGT, PIGU, PIGV, PIK3C2B, PIK3C3, PIK3CA, PIK3CB, PIK3R1, PIK3R4, PIM1, PINK1, PITX2, PJA2, PKP2, PLA2G4A, PLAC8, PLAG1, PLAU, PLAUR, PLBD1, PLCB1, PLCE1, PLCH1, PLD1, PLEKHA1, PLIN1, PLK1, PLOD1, PLS3, PLSCR1, PLXND1, PMAIP1, PMEL, PML, PMS2, PNKD, POFUT4, POLD1, POLD3, POLH, POLK, POLQ, POLR2C, POLR2F, POMT1, POP1, POT1, PPA2, PPARA, PPARD, PPARG, PPARGC1B, PPAT, PPFIA1, PPFIA4, PPM1A, PPM1B, PPM1K, PPME1, PPP1CA, PPP1CB, PPP1CC, PPP1R13L, PPP1R3B, PPP1R3D, PPP2CB, PPP2R2A, PPP2R5C, PPP3CA, PPP3CB, PPP6R3, PRDX3, PRIM1, PRKAA1, PRKCA, PRKCD, PRKCE, PRKCZ, PRKDC, PRKG2, PRLR, PRMT2, PRNP, PROM2, PROS1, PRPF18, PRPF3, PRPS1, PRPS2, PRR5L, PRTFDC1, PRX, PSAP, PSAT1, PSEN1, PSIP1, PSMA2, PSMC1, PSMC6, PSMD1, PSMD7, PSMG2, PSRC1, PTAFR, PTEN, PTGES, PTGES3, PTGS1, PTK2, PTK2B, PTK6, PTK7, PTPN1, PTPRO, PUM1, PUM2, PUS1, PXN, PYGL, QSOX1, RAB10, RAB11A, RAB11B, RAB11FIP5, RAB14, RAB1A, RAB20, RAB21, RAB27A, RAB3GAP2, RAB5A, RAB6A, RABGEF1, RAC1, RACGAP1, RAD21, RAD50, RAD51, RAD51AP1, RAD51B, RAD54B, RAE1, RAET1L, RAF1, RANBP9, RAP1A, RARG, RASD2, RB1CC1, RBL2, RBM42, RBPJ, RBX1, REST, RFC1, RFK, RFT1, RHBDD1, RHOA, RHOB, RHOT1, RICTOR, RIGI, RIPK1, RIPK3, RNASE4, RNF135, RNF168, RNF2, RNF20, RNF4, RNF8, RNMT, ROCK1, RORC, RPA1, RPA3, RPF1, RPF2, RPH3AL, RPL34, RPN2, RPS6KA3, RPS6KB1, RPUSD4, RRAGC, RRM1, RRM2, RRM2B, RRP7A, RUNX1, RUNX2, RXRA, RYK, SAMD8, SAMM50, SAP30, SAT2, SAXO6, SCAP, SCARB1, SCARB2, SCN1B, SDC1, SDC4, SDCBP, SDF4, SDHB, SEC23A, SEC24A, SEC24B, SEC24C, SEL1L, SEMA4B, SEMA4D, SERPINB6, SERPINE1, SERPINE2, SET, SFXN1, SGK2, SH2B3, SH3GLB1, SH3TC2, SHMT2, SIRT1, SIX4, SKP1, SLC11A2, SLC12A4, SLC16A4, SLC1A4, SLC22A3, SLC22A4, SLC22A5, SLC25A36, SLC25A38, SLC25A5, SLC26A6, SLC27A2, SLC29A4, SLC2A1, SLC30A1, SLC30A5, SLC30A6, SLC35A3, SLC35B3, SLC39A1, SLC39A5, SLC3A1, SLC5A1, SLC6A14, SLC6A20, SLC6A8, SLC7A6, SLC7A7, SLC9A1, SLC9A6, SLCO4A1, SLU7, SMAD2, SMAD3, SMAD4, SMAD5, SMAD7, SMAGP, SMC4, SMOX, SMPD1, SMPDL3A, SMS, SNAP47, SNAPC1, SNAPC3, SNRNP40, SNX1, SNX16, SNX17, SNX2, SNX9, SOCS3, SOCS5, SORBS1, SORD, SORL1, SORT1, SOS2, SP1, SP3, SPAG16, SPAG9, SPAST, SPIN1, SPNS2, SPPL3, SPRED1, SPRY1, SPRY2, SPTBN1, SRC, SRD5A1, SREBF1, SREBF2, SRF, SRP68, SRP9, SRRM1, SSB, SSX2IP, ST14, ST3GAL3, ST8SIA6, STAT1, STAT2, STAT3, STAT5A, STAT5B, STK11, STMN1, STX12, STX3, STX6, STXBP1, SUCLG2, SUFU, SUN2, SUV39H1, SYK, SYT12, TAB1, TACSTD2, TADA1, TADA3, TAF1, TAF1B, TAF5, TAF9B, TAOK3, TBC1D2, TBC1D20, TBC1D25, TBL1XR1, TBP, TBX3, TCEA1, TCIRG1, TCN2, TCTN3, TDRD7, TDRKH, TEC, TERF1, TERF2IP, TESK2, TFAP2A, TFF1, TFRC, TGFA, TGFBR1, TGFBR2, TGFBR3, TH, THBS1, THRA, THRAP3, THRB, TICAM1, TIMP2, TIPARP, TIRAP, TK1, TKT, TLR3, TLR4, TMBIM1, TMED10, TMF1, TMLHE, TNC, TNFAIP3, TNFRSF10B, TNFRSF1A, TNFRSF21, TNFSF13, TNFSF9, TNIK, TNNI1, TNNI2, TNNT1, TNRC6B, TOB1, TOMM20, TOMM22, TOP2A, TOR1B, TPCN2, TPR, TPX2, TRAF2, TRAF3IP2, TRAF6, TRERF1, TRIB1, TRIM16, TRIM28, TRIP4, TRMT61B, TRMU, TRPC1, TRPM4, TSC1, TSC2, TSC22D3, TSHZ1, TSPAN5, TTK, TTLL1, TUBA1B, TUBB2A, TUBGCP3, TUBGCP5, TUT1, TXNIP, TYMS, TYRO3, UAP1L1, UBC, UBE2A, UBE2B, UBE2C, UBE2D2, UBE2D3, UBE2E2, UBE2J1, UBE2L6, UBQLN1, UBR5, UCK1, UFSP2, UGCG, UGT1A6, UGT8, UIMC1, ULK1, UNC13D, UNC5B, UNK, UPRT, UQCRFS1, USP15, USP25, USP34, USP8, USP9X, UTP18, UTP23, VAMP2, VAMP3, VAPA, VAPB, VARS2, VBP1, VCL, VCP, VCPIP1, VDAC2, VDAC3, VDR, VEGFA, VKORC1, VLDLR, VNN1, VPS29, VPS33B, VPS37A, VPS4B, VPS54, VTA1, WASF2, WASL, WDR33, WDR72, WHAMM, WNT4, WNT7B, WRN, WTAP, XBP1, XDH, XIAP, XPNPEP1, XRCC4, XRCC6, XRN1, YAP1, YOD1, YWHAQ, YWHAZ, ZDHHC2, ZFP36, ZNF143, ZNF451, ZNF473, ZNF830

Column: KCCY_A_2402191_SM0083.xlsx-CCL218-HighGene4
Genes (1603): AARS2, ABCA2, ABCB1, ABCB6, ABCB7, ABCD1, ABCG1, ABCG2, ABHD12, ABHD14B, ABHD5, ABL1, ACACA, ACADSB, ACER2, ACO2, ACOT8, ACOX1, ACOX3, ACSF2, ACSL3, ACSL4, ACSM3, ACSS2, ACTR1B, ACVR1, ACVR2A, ADAM15, ADAM8, ADCY3, ADCY4, ADCY6, ADD1, ADH6, ADI1, ADIPOR2, ADM, ADM2, ADORA2B, ADRB1, ADSL, AFG3L2, AGFG1, AGRN, AHCYL1, AHCYL2, AHI1, AIMP1, AK3, AK4, AKAP12, AKAP7, AKAP9, AKR7A3, AKT1, ALAD, ALDH18A1, ALDH5A1, ALDOA, ALDOC, ALG10, ALG9, ALKBH1, ALKBH5, ALS2, AMACR, AMFR, AMIGO2, AMOT, AMPD2, ANAPC1, ANAPC10, ANGPT4, ANGPTL4, ANK3, ANKFY1, ANKZF1, ANO1, ANO6, ANXA2, ANXA4, AP1G1, AP1S3, AP2B1, AP3B1, AP3M1, AP3S1, APC, APH1A, APH1B, APOBEC3C, APOH, APOL1, APP, AQP1, ARAF, ARCN1, ARF1, ARF4, ARF6, ARFGEF1, ARFIP1, ARHGAP5, ARHGEF3, ARID4A, ARID4B, ARL1, ARL6IP1, ARPC2, ARPC5, ARRDC3, ASAP1, ASH2L, ASL, ASPH, ASPM, ASS1, ASXL1, ATAD1, ATF2, ATG16L1, ATG3, ATG4C, ATG4D, ATG5, ATM, ATP10B, ATP11B, ATP1B1, ATP2A2, ATP2A3, ATP2B4, ATP6AP2, ATP6V1B2, ATP6V1C1, ATP6V1H, ATP7A, ATP7B, ATP8B1, ATP8B3, AURKA, AURKB, AUTS2, AXIN2, AXL, AZIN1, B2M, B3GNT2, B3GNT3, B4GALT1, B4GALT4, B4GALT6, BABAM1, BACE1, BAG4, BANK1, BARD1, BBC3, BBS2, BBS4, BCKDHB, BCKDK, BCL10, BCL2L11, BCL6, BCL9L, BECN1, BHLHE40, BIN2, BIRC2, BIRC3, BIRC5, BLM, BLOC1S1, BLVRA, BLVRB, BMP2, BMP4, BMPR1A, BMPR2, BMS1, BNIP3L, BPNT2, BRAF, BRCA1, BRCA2, BRD1, BRK1, BTBD9, BTG1, BTN3A1, BUB1, BUB1B, BUB3, CAB39, CABP4, CAD, CALM1, CALM2, CALM3, CALU, CAMK2D, CAMK2G, CAMKK2, CAMTA2, CAND1, CARD8, CASK, CASP3, CASP8, CASP9, CAV1, CAV2, CCDC22, CCNA2, CCNB1, CCNB2, CCNC, CCND1, CD14, CD276, CD47, CD81, CD9, CDA, CDC20, CDC23, CDC25C, CDC27, CDC42, CDC45, CDC50A, CDC73, CDH1, CDH3, CDK1, CDK16, CDK2, CDKN1A, CDKN1B, CDKN2C, CDON, CDS1, CDT1, CDX2, CEACAM5, CEBPB, CENPE, CENPH, CENPI, CENPM, CENPN, CEP250, CEP57, CEPT1, CFL2, CFLAR, CHEK1, CHEK2, CHKA, CHMP4B, CHMP5, CHMP6, CHPT1, CHRNA5, CHST11, CHST12, CHSY1, CHUK, CITED2, CKS1B, CLASP2, CLDN4, CLIC5, CLN3, CLSTN1, CMPK1, CMPK2, CNNM4, CNOT10, CNOT8, COG3, COG6, COL17A1, COL18A1, COL1A1, COL7A1, COQ7, COX15, COX18, COX7B, CPEB2, CPEB3, CPEB4, CPT1A, CPT2, CRAT, CRBN, CREB1, CREBBP, CRK, CRKL, CRTAP, CRTC3, CRY1, CRY2, CSGALNACT2, CSK, CSNK2A1, CST3, CTBS, CTCF, CTDSPL2, CTNNA1, CTNNB1, CTPS2, CTSD, CTSS, CTTN, CUL4B, CUL7, CXCL16, CYB5R3, CYB5R4, CYBA, CYP1B1, CYP2J2, CYP2S1, CYP39A1, CYTH3, DAB2IP, DAG1, DALRD3, DAPK1, DAPK2, DARS2, DBF4B, DCK, DCP1A, DCP2, DCTPP1, DDB2, DDIT3, DDIT4, DDX1, DDX17, DDX3X, DDX50, DENR, DERA, DERL1, DGAT2, DGKA, DHCR7, DHX58, DICER1, DIS3L2, DLD, DLG1, DLG3, DLST, DMBX1, DNAJA2, DNAJC5, DNAJC6, DNM1, DNM2, DOCK1, DOCK4, DOCK7, DPCD, DPM1, DPM3, DPY19L4, DRAM2, DSC2, DSG2, DSP, DSTN, DTNBP1, DTYMK, DUSP1, DUSP16, DUT, DVL2, DYNC1I2, DYRK1A, DYRK2, E2F1, EAPP, ECE1, ECM1, ECT2, EDC3, EDEM1, EDN2, EEA1, EEF1A1, EEF2K, EFNA1, EFNB1, EFNB2, EGFR, EGLN1, EGR1, EGR2, EIF2AK2, EIF2AK3, EIF2S1, EIF2S2, EIF2S3, EIF3B, EIF3D, EIF4EBP1, ELF1, ELF3, ELL, ELOVL1, ENO1, ENPP4, EP300, EPAS1, EPB41L1, EPB41L5, EPC1, EPHB2, EPS15, EPS15L1, ERBB2, ERBB3, ERCC2, ERCC4, ERCC5, EREG, ERI1, ERI3, ERLIN1, ERN1, ERN2, ERRFI1, ESAM, ESPL1, ETHE1, ETS2, EVPL, EXOC1, EXOC3, EXOC8, EXOSC6, EXPH5, EXT1, EZR, F11R, F2RL1, F3, FA2H, FABP1, FADD, FAF1, FAH, FANCD2, FANCG, FANCI, FAS, FBXL20, FBXL5, FBXO11, FBXO4, FBXO45, FBXO5, FCF1, FDXACB1, FDXR, FER, FEZ2, FGD6, FHL2, FIGNL1, FKBP14, FKBP9, FLCN, FLNA, FMR1, FN3KRP, FNBP1L, FNIP1, FNTA, FOS, FOSB, FOXD1, FOXM1, FOXO3, FRS2, FUCA1, FUT1, FUT8, FXR1, FYCO1, FZD4, FZD5, FZD6, FZD7, FZR1, GAB1, GAB2, GABARAPL1, GABARAPL2, GAD1, GADD45A, GADD45B, GADD45G, GAL3ST1, GAPDH, GART, GATA3, GATA6, GATM, GBP1, GCH1, GCLC, GCLM, GDI1, GEMIN2, GEMIN8, GFM2, GGH, GIGYF2, GINS1, GINS4, GJB3, GLB1, GLCE, GLG1, GLI2, GLS, GM2A, GMFB, GMPS, GNA11, GNA12, GNA13, GNA14, GNA15, GNAI3, GNAQ, GNB1, GNB5, GNG12, GNG7, GOLGA2, GOSR1, GOT1, GPC1, GPD1, GPI, GPSM2, GPX3, GRB10, GRB2, GRK5, GRK6, GRSF1, GSK3B, GSN, GSS, GSTM4, GSTO2, GSTP1, GTF2F1, GTF2H3, GTF3C3, GTF3C4, GTPBP1, GTPBP2, GUK1, H6PD, HADHA, HADHB, HBP1, HBS1L, HCAR2, HCFC1, HDAC1, HDAC11, HDAC3, HDAC4, HDAC5, HDAC6, HELLS, HEPH, HERPUD1, HES1, HEXA, HEXB, HFE, HGD, HHLA2, HIF1A, HIF1AN, HK1, HK2, HKDC1, HLA-A, HLA-B, HMGA1, HMGB1, HMGCL, HMGCR, HMGCS1, HMOX1, HNF4A, HNRNPA2B1, HOOK2, HOOK3, HOXA5, HOXA9, HPGD, HPN, HPRT1, HS6ST1, HSD11B2, HSP90AA1, HSP90AB1, HSP90B1, HSPA1B, HSPA8, HSPD1, HSPE1, HTT, IARS2, IBTK, ICAM1, ID1, IDI1, IDS, IFI6, IFIH1, IFIT5, IFNAR1, IFNAR2, IFNGR1, IGHMBP2, IL15, IL20RA, IL27RA, IL2RG, IL34, IL6ST, ILK, IMMP2L, IMMT, IMPA1, IMPA2, IMPACT, ING4, INPP5B, INPP5D, INPP5F, INSIG1, INSIG2, INSR, INTS1, INTS2, INTU, IPMK, IQCB1, IQGAP1, IQGAP3, IRAK2, IRF1, IRF3, IRF5, IRF7, IRS1, IST1, ITCH, ITGA3, ITGB1, ITGB5, ITPKA, ITPKB, ITPR3, ITSN1, JAG2, JAK1, JAK2, JAK3, JDP2, JUN, JUNB, KALRN, KAT2B, KAT7, KCNE3, KCNK5, KCNMB4, KCNN4, KCNQ1, KCTD11, KDELR2, KDM1A, KDM3A, KDM5B, KDM6A, KDSR, KIF11, KIF14, KIF23, KIF5B, KLC1, KLF10, KLF2, KLF4, KLK6, KLK8, KLRC2, KMT2B, KPNA5, KPNB1, KRAS, KRT19, LAMB2, LAMB3, LAMC2, LARS2, LATS1, LDHA, LDLR, LEPR, LGALS1, LGALS9, LIF, LIG1, LIG3, LIMD1, LIMS1, LIN9, LIPE, LIPH, LMAN1, LMBRD1, LMNA, LMNB1, LONP2, LPCAT2, LPIN1, LPIN2, LPIN3, LRP1, LRP5, LRP6, LRP8, LRRC66, LSM11, LSM6, LTA4H, LTBP2, LYN, MAD2L1, MAFF, MALT1, MAN1B1, MAOA, MAP2K1, MAP2K2, MAP2K4, MAP2K5, MAP3K1, MAP3K4, MAP3K5, MAP3K7, MAPDA, MAPK1, MAPK11, MAPK13, MAPK14, MAPK3, MAPK9, MAPKAPK3, MARVELD3, MATN2, MB, MBOAT2, MC1R, MCM2, MCM8, MCTS1, MDH1, MDM2, MED12, MED23, MEF2A, MERTK, METTL14, METTL15, MFN1, MFN2, MICA, MILR1, MIS18A, MKNK2, MLH1, MMAB, MMP14, MMP7, MNAT1, MOB1A, MOGAT2, MPI, MPZL3, MRAP2, MRI1, MRPL20, MRPL48, MRPS18A, MSH2, MSH6, MSL1, MSMO1, MSX2, MTHFD1L, MTHFD2, MTM1, MTMR4, MTR, MTRR, MTSS1, MUC1, MUC17, MUC5B, MUL1, MYC, MYH14, MYH9, MYO5B, MYO6, NAA15, NAA35, NAA50, NAB2, NADSYN1, NAGA, NANP, NCAPD2, NCAPD3, NCAPG2, NCBP1, NCK1, NCKAP1, NCOA2, NCOA6, NCSTN, NDC80, NDEL1, NDFIP1, NDNF, NDRG1, NDST2, NDUFB5, NDUFS1, NDUFS2, NDUFS4, NEDD1, NEDD4, NEDD4L, NEIL2, NEK2, NEK6, NF1, NFATC2, NFATC4, NFE2L1, NFE2L2, NFIB, NFKBIA, NFU1, NGEF, NHERF1, NHERF4, NLRX1, NMU, NOD1, NOL3, NOL9, NOS1AP, NOTCH1, NPC1, NPEPPS, NPHP3, NPNT, NPTN, NR1H2, NR2F2, NRF1, NRP1, NT5C, NTF4, NTSR1, NUAK2, NUDT21, NUDT7, NUMB, NUP107, NUP133, NUP153, NUP37, NUP43, NXT2, OAT, OAZ2, OCRL, OGDH, OGG1, OPA1, OPHN1, OPLAH, OPTN, ORC1, ORC3, OSBPL8, OSGEP, OVOL1, OXR1, OXSR1, P2RY2, P4HA1, PACSIN2, PADI2, PAFAH1B1, PAK2, PAK4, PALS1, PANK1, PANK3, PAOX, PAPOLG, PAPSS1, PAPSS2, PAQR5, PARD3, PARP1, PARP10, PARP2, PATL1, PAWR, PAX8, PBK, PBX3, PCBP2, PCF11, PCGF5, PCM1, PDCD10, PDCD6IP, PDE10A, PDE4A, PDE4D, PDE5A, PDE9A, PDGFB, PDK1, PDK3, PDLIM5, PDP2, PDPK1, PDSS2, PDXK, PDXP, PDZK1, PELI1, PER1, PER2, PER3, PERP, PEX11A, PEX13, PEX19, PEX3, PEX5, PEX7, PFKP, PFN2, PGAM1, PGK1, PGM1, PGM2, PHF1, PHF2, PHF8, PHGDH, PHYH, PIAS1, PIAS4, PICALM, PIF1, PIGB, PIGS, PIGT, PIGU, PIGV, PIGX, PIK3C3, PIK3CA, PIK3CB, PIK3R1, PIK3R4, PIM1, PIM3, PINK1, PITPNM1, PITX2, PIWIL4, PKD2, PKDCC, PKN2, PKP2, PLA2G4A, PLA2G6, PLAGL2, PLAU, PLAUR, PLB1, PLBD1, PLCB1, PLCE1, PLD1, PLEKHA1, PLIN1, PLIN2, PLK1, PLS1, PLS3, PLSCR1, PLSCR4, PLTP, PLXNA1, PLXNB2, PLXND1, PMAIP1, PMEL, PML, PMPCB, PNPLA4, PNPT1, POFUT3, POLA1, POLD1, POLD3, POLD4, POLDIP3, POLG, POLG2, POLH, POLK, POLL, POLR2C, POLR3GL, POLR3K, POR, POT1, PPARA, PPARD, PPARG, PPAT, PPCS, PPFIA1, PPM1A, PPM1B, PPP1CA, PPP1CB, PPP1CC, PPP1R13L, PPP1R1B, PPP1R3B, PPP1R3D, PPP2R1B, PPP2R3C, PPP2R5A, PPP2R5C, PPP2R5D, PPP3CB, PPP3CC, PPP4R2, PRC1, PRDX3, PRDX4, PRIM1, PRIM2, PRKAA1, PRKAB2, PRKAR1A, PRKCA, PRKCD, PRKCE, PRKCZ, PRKRA, PRMT5, PRMT7, PROC, PRPS1, PRPS2, PRR5L, PRTFDC1, PSAP, PSEN1, PSIP1, PSMA2, PSMA6, PSMC1, PSMC6, PSMD1, PSMD10, PSMD7, PSMG1, PSPH, PTAFR, PTCH1, PTEN, PTGES, PTGES3, PTGS1, PTK2, PTK2B, PTK6, PTK7, PTP4A2, PTPN1, PTPN11, PTPRF, PTPRJ, PTPRO, PUM1, PUS7L, RAB10, RAB11A, RAB11B, RAB11FIP2, RAB11FIP4, RAB14, RAB18, RAB1A, RAB20, RAB21, RAB27A, RAB33B, RAB3D, RAB3GAP1, RAB6A, RAB8B, RABGEF1, RAC1, RACGAP1, RAD21, RAD51, RAE1, RAET1L, RAF1, RALA, RALB, RANBP6, RANBP9, RANGAP1, RAP1A, RAPGEF2, RAPGEF6, RARA, RARG, RASL11A, RASSF1, RBM22, RBMX, RBPJ, RBX1, RC3H2, RCAN3, RDX, RECQL5, REST, RETSAT, RFC5, RFK, RFWD3, RHBDD1, RHOA, RHOB, RHOT1, RHOU, RICTOR, RIGI, RIPK1, RMI1, RNF111, RNF128, RNF135, RNF138, RNF14, RNF149, RNF168, RNF2, RNF20, RNF216, RNF7, RNGTT, RNMT, ROBO2, ROCK1, ROCK2, RORC, RPA1, RPA3, RPF2, RPH3AL, RPL35A, RPL38, RPL41, RPN2, RPS21, RPS27A, RPS6KA5, RPS6KB1, RRAS, RRM2B, RRP7A, RSAD2, RSF1, RUNX2, RUVBL1, RXRA, RYBP, SACK1D, SAMD8, SAMM50, SAP30, SASS6, SAXO6, SBNO2, SCAI, SCAP, SCARB1, SCD, SCIN, SCN1B, SDC1, SDC4, SDCBP, SDHB, SEC24B, SEC24C, SEC61G, SEL1L, SEMA4B, SEMA4D, SEMA4F, SENP2, SERINC1, SERPINE1, SERPINE2, SESN2, SETD2, SETD3, SETX, SFN, SFSWAP, SFXN1, SGK1, SGPL1, SH3GLB1, SH3PXD2A, SH3TC2, SHANK2, SIN3A, SIRT1, SIRT5, SIX4, SKI, SKIC8, SKP1, SLBP, SLC11A2, SLC1A1, SLC1A4, SLC22A3, SLC22A5, SLC25A17, SLC25A24, SLC25A36, SLC25A38, SLC26A6, SLC29A1, SLC29A4, SLC2A1, SLC30A1, SLC30A5, SLC33A1, SLC35A3, SLC35B2, SLC35B3, SLC39A1, SLC39A10, SLC39A5, SLC3A1, SLC40A1, SLC41A1, SLC44A1, SLC50A1, SLC6A14, SLC6A20, SLC6A8, SLC7A11, SLC9A1, SLC9A6, SLCO1B3, SLCO4A1, SMAD1, SMAD2, SMAD3, SMAD4, SMAD5, SMAD6, SMAD7, SMAGP, SMC1A, SMC4, SMG8, SMPD1, SMPDL3A, SMUG1, SNAPC2, SNAPC3, SNW1, SNX1, SNX25, SNX3, SNX8, SNX9, SOCS3, SOCS5, SOCS7, SOD3, SORBS1, SORD, SORL1, SORT1, SOS1, SP100, SP3, SPA17, SPAG16, SPAST, SPATA7, SPINT1, SPIRE1, SPIRE2, SPOPL, SPPL2A, SPPL3, SPRED2, SPRY1, SPRY2, SPTAN1, SPTBN1, SPTBN4, SRC, SREBF1, SREBF2, SRF, SRP68, SRP9, SRRM1, SSR1, ST13, ST14, ST8SIA6, STAG2, STAT1, STAT2, STAT5A, STAT5B, STK11, STK3, STK39, STRN, STX12, STX17, STX3, STX4, STX6, SUCLA2, SUFU, SUN1, SUN2, SUPT16H, SUPT4H1, SUPT5H, SUPV3L1, SUV39H1, SUZ12, SVIP, SYK, SYNJ1, SYT12, SYT7, TAB1, TAB2, TACSTD2, TADA2A, TAF1, TAF1B, TAF5, TAF7, TAF9B, TANC1, TARBP1, TARBP2, TBC1D20, TBC1D22A, TBC1D5, TBC1D8B, TBCCD1, TBL1X, TBL1XR1, TBP, TBX3, TCIRG1, TCP1, TDRD7, TDRKH, TEC, TECR, TERF2IP, TESK2, TET2, TFAP2A, TFRC, TGFA, TGFB1, TGFBI, TGFBR1, TGFBR2, TGFBR3, TH, THBS1, THNSL2, THRA, TICAM1, TIMM17A, TIMP2, TINF2, TIRAP, TLR3, TLR4, TMBIM1, TMBIM6, TMED10, TMEM106B, TMEM170A, TMF1, TMLHE, TMOD3, TMPRSS2, TNC, TNFAIP3, TNFRSF10A, TNFRSF10B, TNFRSF11A, TNFRSF1A, TNFSF10, TNFSF13, TNIK, TNIP1, TNKS2, TNNC1, TNNI1, TNNI3, TNNT1, TNRC6B, TOB1, TOMM7, TOP2A, TRAF2, TRAF5, TRAF6, TRAPPC9, TRIB1, TRIB3, TRIM13, TRIM16, TRIM25, TRIM37, TRIM38, TRIM4, TRMT61B, TRPC1, TRPM4, TSC1, TSKU, TSPO, TTC21B, TTC9C, TUBB4B, TUBGCP3, TUBGCP5, TULP3, TWF1, TXN, TXNDC16, TXNL4A, TYMP, TYMS, TYRO3, UAP1, UBB, UBC, UBE2B, UBE2D2, UBE2D3, UBE2K, UBE2L6, UBE2T, UBQLN1, UBQLN2, UBR2, UBR5, UCHL5, UCK1, UFL1, UGCG, UGP2, UGT1A10, UGT8, UHMK1, ULK1, UNC5B, UNC93B1, UNK, UPK3A, UPRT, USP13, USP25, USP8, USP9X, UTP18, UTP20, VAMP2, VAMP3, VAMP4, VAPA, VAPB, VCP, VDAC1, VDAC2, VDAC3, VDR, VEGFA, VIPR1, VKORC1, VLDLR, VPS26A, VPS33B, VPS35, VPS36, VPS39, VPS4B, VRK3, VTA1, WDFY1, WDFY3, WDPCP, WDR33, WDR62, WHAMM, WNT4, WRAP53, XBP1, XDH, XIAP, XPO5, XRCC4, XRCC5, XRCC6, XRN1, XYLT2, YAP1, YOD1, YTHDC2, YWHAB, YWHAH, YWHAZ, ZBTB1, ZBTB7B, ZC3H12A, ZC3H14, ZC3H3, ZDHHC7, ZFP36, ZFP36L2, ZFPM1, ZFYVE27, ZMAT2, ZNF639, ZNF706, ZNF830, ZRANB3
